Source: Rummagene, which extracts columns of genes from supplementary tables. Genes are given as human symbols even where the study used another organism, and not in the table's order.

Genes (82): RSPO3, RARRES2, DLL4, DHH, IDUA, ULBP3, EGF, VEGFC, KRAS, IL6R, PGD, IFNL1, NTN1, F3, IL36A, IL17RD, EPB41, CD5L, GDF9, MAP2K1, KREMEN2, ARG1, NOTCH3, EPS15L1, ALDOA, EFEMP1, PPA1, LDHB, ICAM5, SERPINA10, CCL20, IL18R1, AGER, FN1, PSMA6, CCL13, CDKN1B, LEP, ERBB3, S100A12, FCN1, UBB, GSN, ECM1, FGF6, PDGFRA, VWF, CTSF, CA3, ATP5F1B, LYVE1, ARID3A, TYK2, CLU, PAK5, GPC2, GPC3, PROK1, CCL26, SOD1, WNK3, NSFL1C, CXCL13, ENTPD5, FGF23, S100A4, FGF8, MDH1, CRISP3, HP, CA7, LMAN2, SLPI, ACP5, DDC, IL15RA, IMPDH1, RPS6KA3, IL12RB2, SERPIND1, APOB, CTSZ
Column: Table_1.XLSX-Sheet1-Target
Caption: in concussed athletes with recovery <14-days relative to recovery ≥14-days are listed in the **Supplementary Table 1**  Click here for additional data file

Genes (29): PPA1, PGD, FGF23, GPC3, CD5L, IFNL1, VWF, WNK3, EGF, AGER, CTSF, ICAM5, ATP5F1B, ENTPD5, APOB, IDUA, HP, FN1, CA3, IMPDH1, TYK2, LMAN2, FGF8, S100A12, LEP, RPS6KA3, FGF6, EPB41, IL36A
Column: fneur-13-901238.nxml--Unnamed_0
Caption: kinase 3 (WNK3), ATP synthase subunit beta, mitochondrial (ATP5B), and epidermal growth factor (EGF) (**Table 2**)  Protein expression differences between recovery ≥14-days and <14-daysUpregulatedHPLEPAPOBTYK2AGERIL36AFGF23CD5LLMAN2CTSFIL12B.IL23AENTPD5ICAM5IDUAGPC3DownregulatedEPB41S100A12PGDWNK3ATP5BEGFIMPDH1VWFPPA1RPS6KA3FGF6CA3FGF8FN1IFNL1

Paper: PMC9343581
